Paper: PMC12778050
Source: Rummagene, which extracts columns of genes from supplementary tables. Genes are given as human symbols even where the study used another organism, and not in the table's order.

Column: sciadv.ady6423_sm.pdf-0-Cell_Type
Genes (30): ZEB2 SLAMF7 ADD2 PLEK2 GZMB NELL2 GNLY CD200 CX3CR1 ZNF683 CCR4 CD244 ACTN1 XCL1 CDK18 EOMES POU2AF1 ZNF835 FCRL6 HOPX SOX4 CXCR1 CCR7 PRSS23 IFNG CCL3 PRF1 CST7 CD248 PDCD1

Column: sciadv.ady6423_sm.pdf-8-Unnamed_0
Genes (6): FAS IL7R CD4 CCR7 CD8A CX3CR1
